Source: Rummagene, which extracts columns of genes from supplementary tables. Genes are given as human symbols even where the study used another organism, and not in the table's order.

Genes (39): EREG, AREG, PIK3CD, PIK3CB, PAK2, STAT1, TGFA, PRKCD, GAB1, NRAS, SOS1, RAF1, PRKCE, ERBB4, JUN, GNAI3, PRLR, CHRNA1, EGF, CAMK2D, HBEGF, BTC, NCK1, PIK3R3, NCK2, PIK3R1, CBLB, PIK3CA, NRG2, CAMK2A, GSK3B, LRIG1, ABL2, MAPK9, AKT3, ADAM17, MTOR, MAPK10, DOCK7
Column: pone.0068999.s002.docx-0-Gene
Caption: included in our analysis, and the full list of these SNPs were shown in **Table S2**  The NCBI dbSNP identifiers, located genes, and chromosomes of SNPs included in the study. (DOCX)  Click here for additional data file

Genes (47): TLN1, CAMK2G, WASL, CDKN1A, EGFR, KRAS, GSN, GNAI1, GRIN2B, PPP3CB, TAB2, CAMK2B, CBL, FOS, PTK2, PRLR, HSP90AA1, AKT1, PRL, PAK1, ERBB3, MAPK8, NRG3, PTPN6, BRAF, SHC3, WWP1, BAD, PTPN11, RPS6KB2, HRAS, NRG1, NEDD4, RASA1, PTEN, PIK3CG, YAP1, MAP2K1, CDKN1B, MDM2, MYC, RNF41, JAK2, SOS2, NFATC4, FYN, ABL1
Column: pone.0068999.s002.docx-0-Gene_1

Genes (43): CRKL, USP8, PIP5K1C, PRKCG, SHC4, MAP2K2, ERBB2, NRG4, GRB2, ELK1, NEDD4, CBFA2T3, NF2, CRK, PAK4, PRKCB, PLCG1, PIK3R5, AKT2, CHRNE, PLCG2, ITCH, PTPN1, MAP2K4, PIK3R2, PRKCA, MAP2K7, STAT5A, PRKACA, ARAF, RPS6KB1, WWOX, STAT5B, STAT3, PAK6, CBLC, MAPK1, SHC2, MAPK3, SRC, DLG4, NCOR1, PAK5
Column: pone.0068999.s002.docx-0-Gene_2

Genes (124): PIK3CD, NFATC4, ITCH, NCK2, SHC4, NRG3, PIK3CB, CAMK2B, CBFA2T3, ERBB4, MAP2K7, GNAI1, BRAF, ADAM17, KRAS, EGF, MAPK9, AKT1, ELK1, MAPK1, NF2, RAF1, PIK3R1, MAPK8, GSN, MYC, AREG, EREG, NRG1, PRKCG, MAP2K2, ERBB3, STAT3, CRK, YAP1, TAB2, ARAF, PAK5, SOS2, MAPK3, WASL, CAMK2G, TGFA, PTK2, CHRNA1, MDM2, GSK3B, ERBB2, PAK4, BAD, PIKFYVE, CBLC, HRAS, SOAT1, PRKCA, SHC2, SHC3, PTPN11, BTC, PRLR, NEDD4, NRG2, PAK6, GNAI3, CBL, STAT1, RPS6KB2, MAP2K4, PIK3R2, PLCG2, NCK1, PAK1, NRG4, CAMK2D, ABL1, CHRNE, AKT3, PIK3CA, AKT2, EGFR, RASA1, GAB1, JAK2, NCOR1, PLCG1, PIK3R5, HBEGF, PAK2, USP8, PPP3CB, HSP90AA1, RPS6KB1, GRB2, PTPN6, NRAS, PIK3CG, MTOR, TLN1, SOS1, PRKCE, WWOX, JUN, PRKACA, WWP1, CRKL, PTEN, DLG4, CDKN1B, PIK3R3, FOS, ABL2, LRIG1, GRIN2B, DOCK7, PTPN1, PRL, STAT5B, PRKCB, RNF41, PRKCD, MAP2K1, SRC, MAPK10, CBLB
Column: pone.0068999.s001.docx-0-Gene
Caption: SNPs mapped to AREGB, EIF4EBP1, PAK3, and SHC1 in our dataset, leaving 127 genes (**Table S1**)  The associations between all EGFR pathway genes and risk of esophageal squamous cell carcinoma and gastric adenocarcinoma. (DOCX)  Click here for additional data file

Paper: PMC3715462
